Paper: PMC8568894 (part 1 of 3)
Gene lists read by software from the paper's tables and supplementary files (Rummagene). Names were converted to human gene symbols, whatever the organism studied; row order is not kept.

Column: 41467_2021_26612_MOESM6_ESM.xlsx-SupplementaryData4-DEgenes_AD1s-GeneID
Caption: Supplementary Data 4
Genes (2427): AARD, AARS1, ABCA12, ABCC3, ABCC4, ABCD1, ABCG1, ABHD12, ABHD17C, ABHD2, ABHD6, ABR, ABRACL, ABTB3, ACAD8, ACADL, ACADSB, ACAT2, ACBD7, ACCS, ACE, ACER3, ACKR2, ACLY, ACP3, ACSL1, ACSL3, ACTMAP, ACTN4, ACTR6, ACY3, ADA, ADAM15, ADAM8, ADAMTS1, ADAMTS20, ADAMTS9, ADAT2, ADCY6, ADGRB3, ADGRE5, ADGRF1, ADGRF4, ADGRG1, ADGRG6, ADGRL2, ADGRL3, ADGRV1, ADIPOR1, ADISSP, ADK, ADNP, ADRB1, ADRB2, ADSL, AFF1, AFF3, AFG2A, AGA, AGGF1, AGO4, AGPAT4, AGPAT5, AGR2, AGRN, AGTPBP1, AGTRAP, AHCYL1, AHCYL2, AHR, AHSA1, AIFM1, AJUBA, AKR1B10, AKR1D1, ALDH16A1, ALDH1A1, ALDH1A3, ALDH1L2, ALDH2, ALDH3A1, ALDH3A2, ALDH6A1, ALG2, ALG5, ALOX15, ALOXE3, ALPK3, ALPL, ALS2CL, ALX4, AMIGO2, AMOTL1, AMPD2, AMPH, ANAPC1, ANAPC11, ANGEL1, ANGPTL4, ANKRD10, ANKRD22, ANKRD27, ANKS6, ANO7, ANO9, ANTXR1, ANXA1, ANXA11, ANXA7, AOPEP, AP2A1, AP3M1, AP3S1, AP4M1, APCDD1, APEH, APIP, APLF, APLN, APMAP, APOL3, APOO, APRT, APTX, AQP1, AQP3, ARAP2, ARAP3, ARC, ARF4, ARF6, ARG2, ARHGAP24, ARHGAP26, ARHGAP28, ARHGAP32, ARHGAP35, ARHGAP4, ARHGAP42, ARHGEF11, ARHGEF12, ARHGEF16, ARHGEF19, ARHGEF28, ARHGEF3, ARID1A, ARID1B, ARID3A, ARK2N, ARMC10, ARMC12, ARMC5, ARMH1, ARNT2, ARRB2, ARRDC2, ARRDC3, ARSA, ARSD, ARSI, ARSJ, ARSK, ASAH1, ASB9, ASL, ASMTL, ASNS, ASPHD1, ASRGL1, ASS1, ASXL3, ATAD2, ATCAY, ATF7IP, ATOX1, ATP13A4, ATP1A1, ATP1A2, ATP1B1, ATP1B3, ATP2A2, ATP2A3, ATP2B1, ATP2B4, ATP2C1, ATP2C2, ATP5MC1, ATP6AP2, ATP6V0B, ATP6V0E2, ATP6V1F, ATP7B, ATPAF1, AUTS2, AVIL, B2M, B3GAT1, B3GAT3, B3GNT3, B3GNT5, B4GALNT3, B4GALT3, B4GALT4, B4GAT1, BAG1, BAIAP2, BAIAP2L2, BAK1, BAMBI, BANF1, BARX2, BBS10, BBS2, BCAM, BCAS1, BCHE, BCL2, BCL3, BCL6, BCL9L, BCOR, BEND6, BEST3, BEST4, BFAR, BIRC3, BLNK, BLTP3A, BLVRB, BMAL1, BMAL2, BMF, BMP1, BMP5, BOK, BOLA3, BORCS7, BPNT2, BPTF, BRI3BP, BUD23, C11orf24, C12orf56, C12orf75, C1QBP, C1QL4, C1QTNF2, C1orf115, C1orf122, C1orf174, C1orf198, C1orf21, C20orf96, C2orf76, C3orf52, C3orf62, C5AR1, C8orf33, C8orf74, C9orf152, C9orf72, CA11, CAB39L, CABLES2, CACHD1, CACNA1D, CACNA2D1, CACNB3, CACYBP, CADM2, CADPS, CADPS2, CALCOCO2, CALCRL, CALHM2, CALM1, CALU, CAMK2A, CAMK2B, CAMK2D, CAMKV, CANX, CAPN1, CAPN9, CAPRIN2, CAPS2, CARMIL1, CASK, CASP2, CASZ1, CBFA2T2, CBLL1, CBR3, CBS, CC2D2A, CCDC124, CCDC14, CCDC141, CCDC159, CCDC3, CCDC6, CCDC74A, CCDC9, CCDC9B, CCK, CCL22, CCN1, CCN3, CCN5, CCNC, CCND1, CCNG1, CCNI2, CCPG1, CCT4, CCT7, CCT8, CD276, CD2BP2, CD320, CD44, CD55, CD58, CD82, CDC14A, CDC25B, CDC42BPG, CDC42EP3, CDC42EP4, CDC42SE2, CDH1, CDH18, CDH3, CDH7, CDHR2, CDK14, CDK16, CDK6, CDKN1B, CDKN2B, CDKN2D, CEACAM16, CEBPD, CEBPZOS, CEMIP, CENATAC, CENPX, CEP135, CEP83, CEP85, CETN2, CFAP144, CFAP45, CFAP73, CFAP97, CFP, CHCHD1, CHCHD10, CHCHD2, CHCHD6, CHD1L, CHD4, CHID1, CHKA, CHML, CHMP3, CHMP4C, CHPF, CHPT1, CHRD, CHRM1, CHRM3, CHRNA2, CHST11, CHST2, CHSY3, CIAO2B, CIAO3, CILP2, CIMIP2B, CINP, CIROZ, CISD1, CISH, CKS1B, CKS2, CLCF1, CLCNKA, CLDN12, CLDN4, CLDN8, CLGN, CLIC1, CLIC4, CLPTM1L, CLSTN1, CMAS, CMC2, CMIP, CMTM7, CNDP2, CNIH3, CNKSR1, CNKSR3, CNOT12, CNPY3, CNTN1, CNTN5, CNTNAP1, CNTRL, COA4, COASY, COBL, COBLL1, COG1, COL12A1, COL14A1, COL16A1, COL17A1, COL23A1, COL4A4, COL5A2, COL6A2, COL7A1, COL9A2, COLEC12, COLGALT1, COMT, COMTD1, COPE, COPS3, COPS8, COPZ1, COQ7, CORO1B, CORO2A, COX14, COX16, COX6B2, CPE, CPEB4, CPPED1, CPSF1, CPSF2, CPT1A, CPTP, CR2, CRB3, CREB3L2, CREB3L4, CREB5, CREG1, CRELD2, CRIM1, CRIP2, CRISP3, CRISPLD2, CRLS1, CRNKL1, CROCC, CRYBG1, CSDC2, CSGALNACT1, CSKMT, CSMD3, CSNK2A2, CSPG5, CST3, CTBP2, CTDSP1, CTDSP2, CTDSPL, CTH, CTNNA1, CTNNA2, CTNNB1, CTNNBIP1, CTNND1, CTSL, CTSO, CTSV, CUEDC2, CUTC, CUX1, CUX2, CUZD1, CXADR, CXXC4, CYB5A, CYB5D1, CYB5R1, CYC1, CYP19A1, CYP1A1, CYP2D6, CYP3A5, CYP4B1, CYP4F12, CYP4V2, CYP4X1, CYP51A1, CYRIB, CYSRT1, CYTH2, CYTH3, DAB2IP, DBI, DCBLD2, DCUN1D5, DCXR, DDAH2, DDIAS, DDN, DDOST, DDR1, DDRGK1, DDT, DDX18, DDX24, DDX60, DDX60L, DEGS1, DELE1, DENND10, DENND1C, DENND2B, DERL3, DESI1, DESI2, DFFA, DGKA, DGKE, DGKZ, DHCR24, DHCR7, DHODH, DHRS13, DHX36, DIPK1A, DIPK2A, DISC1, DISP1, DKK1, DLG1, DLG2, DLG3, DLGAP4, DLX1, DLX3, DLX4, DMAP1, DMD, DMPK, DNAH1, DNAH3, DNAH6, DNAJB11, DNAJB5, DNAJB9, DNAJC22, DNAJC3, DNAL1, DNAL4, DNALI1, DNASE1L2, DNER, DNM1L, DNM2, DOCK11, DOCK4, DOCK8, DOK4, DOK6, DOK7, DOP1B, DPAGT1, DPM3, DPP3, DPY19L2, DPY30, DSP, DST, DUOX1, DUOXA1, DUS1L, DUSP10, DUSP2, DUSP4, DUSP5, DUSP6, DYRK2, DZIP3, E2F5, EAF2, EARS2, EBPL, ECE2, ECHDC2, ECI2, ECT2, EDEM2, EDNRA, EEF1AKMT2, EEF2K, EEPD1, EFCAB12, EFHC1, EFHD1, EFNA3, EFNA5, EGF, EHBP1, EIF1AY, EIF1B, EIF3I, EIF4EBP1, EIF5A, ELAPOR1, ELAPOR2, ELAVL1, ELF1, ELL, ELL2, ELMOD1, ELN, ELOC, ELOVL2, ELOVL5, EMC4, EMC7, EMD, EMG1, EMP1, ENC1, ENOPH1, ENPEP, ENPP1, ENTPD6, ENTPD8, ENTR1, EPAS1, EPB41L4B, EPB41L5, EPC1, EPC2, EPHA2, EPHA4, EPHA5, EPHA6, EPHB3, EPHB4, EPHX1, EPHX2, EPN1, EPN3, EPRS1, EPS15L1, EPS8L1, EPS8L2, EPS8L3, ERBB2, ERBB3, ERBB4, ERCC2, ERF, ERLIN1, ERMAP, ERN1, ERO1B, ERP29, ERP44, ERRFI1, ERV3-1, ERVMER34-1, ESR2, ETNK2, ETNPPL, ETV1, ETV4, ETV5, ETV6, EVI5L, EVL, EXPH5, F2RL1, FADS1, FADS3, FAF1, FAH, FAIM, FAIM2, FAM107B, FAM111A, FAM120C, FAM131B, FAM13B, FAM167A, FAM174A, FAM174B, FAM177A1, FAM216A, FAM3A, FAM43A, FAM81A, FAM89A, FAM8A1, FARP1, FARSB, FASN, FASTKD2, FAT2, FAT4, FAXC, FBH1, FBL, FBXO22, FBXO32, FBXW4, FDFT1, FDPS, FES, FGD4, FGF13, FGFR1, FGFR3, FHDC1, FHL2, FIGN, FIS1, FITM2, FKBP14, FKBP1A, FKBP2, FKBP4, FKBP5, FLNA, FLNB, FLRT3, FMNL3, FMO5, FOLH1, FOXA1, FOXP1, FRAT1, FREM1, FRMD4B, FRMD6, FRMPD1, FRMPD2, FSTL3, FTH1, FURIN, FYTTD1, FZD7, G3BP2, G6PC3, GAA, GABRA3, GADD45G, GAL, GAL3ST2, GAL3ST4, GALNT10, GALNT12, GALNT18, GALNT2, GALNT7, GALT, GAMT, GAPVD1, GARIN1A, GART, GASK1B, GBP5, GCAT, GCDH, GCM1, GCNT2, GCSH, GDI1, GDPD1, GDPD3, GDPD5, GET3, GFOD1, GFPT1, GGT1, GHITM, GHR, GIGYF1, GINM1, GINS3, GJB1, GJB4, GJB5, GLA, GLB1L2, GLCCI1, GLI3, GLIS2, GLRX, GLRX2, GLT8D1, GLUL, GLYATL1, GMCL1, GMPPA, GMPR, GMPS, GNA14, GNAI1, GNAL, GNG11, GNMT, GOLGA2, GOLGA4, GOLIM4, GOLT1B, GOT1, GOT2, GPAT3, GPER1, GPLD1, GPN3, GPNMB, GPR63, GPS1, GPT2, GPX2, GRAMD1C, GRAMD2B, GRB7, GREB1, GREB1L, GRIA2, GRID2, GRIK2, GRK4, GRPEL1, GRPEL2, GSAP, GSDMD, GSN, GSPT1, GSR, GSTA3, GSTA4, GTF2IRD1, GTF2IRD2, GTF3A, GTPBP3, GUCY1A2, GUCY2C, GYS1, H2AZ1, HADHB, HAGH, HAGHL, HAP1, HAUS6, HBEGF, HBQ1, HDAC1, HDAC7, HDAC9, HDIP1, HEBP1, HECTD3, HELZ2, HEPACAM2, HERC5, HERPUD1, HES1, HES6, HES7, HEXIM1, HEYL, HGF, HHAT, HHIPL2, HID1, HIF1A, HIF3A, HIVEP3, HK2, HLF, HMCN1, HMGCR, HMGCS1, HNF4G, HOMER1, HOOK3, HOXB13, HOXB2, HOXB3, HOXB4, HOXB5, HOXB6, HOXB8, HOXB9, HOXC10, HOXC4, HPDL, HPRT1, HPS1, HPX, HR, HS1BP3, HS2ST1, HS3ST3B1, HS6ST1, HSD17B10, HSD17B12, HSD17B13, HSD17B4, HSD17B7, HSF4, HSH2D, HSP90AB1, HSP90B1, HSPA13, HSPA5, HSPB7, HSPD1, HSPE1, HSPH1, HYKK, HYOU1, IARS1, ICAM3, ICAM5, ID1, ID2, ID3, ID4, IDH1, IDI1, IER5, IFFO1, IFFO2, IFNGR2, IGSF3, IGSF8, IGSF9, IKBKB, IL11, IL11RA, IL17RA, IL17RE, IL1R1, IL1RN, IL20RA, IL3RA, ILDR1, IMPA2, IMPDH1, IMPDH2, INAVA, INF2, INPP5J, INTS3, INTS6L, INTS7, IPO5, IPO8, IQANK1, IQCB1, IQUB, IRF1, IRF2BP2, IRF2BPL, IRS1, IRX5, ISCA1, ISCA2, ITGA1, ITGA11, ITGA2, ITGA3, ITGA5, ITGA7, ITGB1, ITGB4, ITGB5, ITGB8, ITPKB, ITPR1, ITPR2, ITPRIP, IZUMO1, JADE1, JAGN1, JAKMIP2, JAM3, JDP2, JMJD1C, JOSD1, JPH1, JRK, JUNB, JUP, KANSL1, KANSL1L, KATNIP, KAZALD1, KCNAB1, KCND1, KCNH2, KCNH3, KCNJ11, KCNMA1, KCNN2, KCNQ5, KCTD1, KCTD9, KDELR2, KDM1B, KDM3B, KDM5D, KGD4, KIAA0232, KIAA0513, KIAA0825, KIAA1614, KIAA1671, KIF13B, KIF16B, KIF5C, KISS1R, KLB, KLC2, KLF10, KLF13, KLF15, KLF3, KLF5, KLF8, KLF9, KLHDC8A, KLHL13, KLHL17, KLHL25, KLHL26, KLHL29, KLHL41, KLK15, KLK2, KLK3, KLK4, KLK7, KMT2C, KNSTRN, KPNA3, KRT15, KRT18, KRT7, KRT8, KRT80, KRTCAP3, KYAT1, L2HGDH, LACTB, LACTB2, LAD1, LAG3, LAMA1, LAMA5, LAMB1, LAMB3, LANCL2, LANCL3, LARP7, LARS1, LAS1L, LASP1, LAT2, LCMT1, LDHB, LDLRAD3, LEF1, LEO1, LFNG, LGALS3BP, LGALS8, LGMN, LGR6, LIFR, LIMA1, LIMD2, LIMK2, LIN52, LITAF, LLGL1, LMAN1, LMAN2, LMNA, LMO1, LMO3, LMO4, LONP1, LONRF1, LOXL1, LPAR3, LPCAT1, LPCAT4, LRATD2, LRCH1, LRFN1, LRFN4, LRP1B, LRP2BP, LRP8, LRRC20, LRRC26, LRRC28, LRRC37A3, LRRC49, LRRC56, LRRC59, LRRC8A, LRRFIP1, LRRK1, LSM2, LSS, LTB4R, LTBP1, LTBP3, LUM, LURAP1L, LUZP2, LY6G5C, LY6G6C, LYPD6B, LYPLA1, LZTS2, MACF1, MAD2L1, MAGEF1, MAGI1, MAGT1, MALL, MALT1, MAN1A1, MAN1B1, MAN2B1, MAN2B2, MANF, MAOA, MAP1A, MAP2K1, MAP2K6, MAP3K12, MAP3K14, MAP3K3, MAP4, MAP4K2, MAP6D1, MAP7D1, MAPK14, MAPK15, MAPKAPK2, MAPT, MARCHF3, MARCKSL1, MAST4, MATN2, MAU2, MBD6, MBOAT2, MCC, MCCC2, MCF2L, MCUB, MDFI, MDFIC, MDGA2, MDH1, ME2, ME3, MECOM, MECR, MED12, MEF2C, MEGF6, MEIS1, MERTK, METTL26, METTL9, MEX3A, MFHAS1, MFSD2A, MFSD6, MGAT5B, MIA3, MICA, MICAL1, MICAL2, MICALL2, MID1, MIPEP, MISP, MLLT11, MLPH, MMAB, MME, MMGT1, MMP1, MMP10, MMP25, MMRN2, MOB3A, MOB3C, MOCOS, MOGAT1, MOGS, MORF4L2, MORN4, MORN5, MPC1, MPC2, MPHOSPH9, MPIG6B, MPND, MPRIP, MPV17L2, MRC2, MRFAP1, MRFAP1L2, MROH7, MRPL11, MRPL17, MRPL2, MRPL24, MRPL36, MRPL39, MRPL4, MRPL42, MRPL43, MRPL50, MRPL55, MRPS15, MRPS16, MRPS18B, MRPS23, MRPS28, MRPS33, MRPS34, MRS2, MRTFB, MSMO1, MSX2, MT1F, MTCH2, MTCL1, MTDH, MTFMT, MTFR1, MTHFD1L, MTLN, MTMR11, MTMR9, MTPN, MTSS1, MTUS1, MUC1, MUC13, MUC15, MVD, MX1, MXRA8, MYADM, MYBL1, MYC, MYCBP, MYD88, MYDGF, MYEOV, MYH10, MYH14, MYH9, MYL9, MYLK2, MYO1B, MYO5B, MYOF, MZB1, MZT2A, NAA38, NAAA, NAALADL2, NAB1, NAB2, NADK2, NADSYN1, NAMPT, NANP, NAP1L1, NARS2, NAT1, NAT2, NAV2, NAXE, NCAM2, NCAPD3, NCLN, NCOA2, NCOA5, NCOR2, NDE1, NDFIP2, NDRG4, NDUFA12, NDUFA3, NDUFAB1, NDUFAF2, NDUFAF3, NDUFAF8, NDUFB5, NDUFC2, NDUFS5, NDUFS8, NEBL, NECAP1, NECTIN1, NECTIN4, NEIL2, NEK10, NEK11, NEK4, NEK8, NELL2, NEMP2, NEURL1B, NFIC, NFIX, NHP2, NHS, NHSL3, NIBAN1, NIPAL2, NKAIN2, NKD1, NKPD1, NLGN3, NLGN4Y, NLN, NME1, NMI, NMT2, NOAZFP, NOLC1, NOMO1, NOP10, NOS3, NOTCH2, NOTCH3, NOVA1, NOXA1, NPDC1, NPHP4, NPM3, NPNT, NPPC, NQO1, NQO2, NR1D2, NR2F1, NR5A2, NRARP, NRCAM, NRDC, NRP1, NRSN2, NSDHL, NSFL1C, NT5C2, NT5DC1, NT5DC3, NTAQ1, NTHL1, NTMT1, NTN4, NTNG1, NUAK2, NUCB2, NUDC, NUDT11, NUDT2, NUMA1, NUP93, NUS1, NUTF2, NWD2, OASL, OCIAD2, ODC1, ODF2L, OGDHL, OGFOD1, OGFRL1, ONECUT3, OR2L13, ORAI2, ORC5, ORMDL2, OSBPL5, OSGIN2, OSTC, OTOP3, OTUD6B, OTULIN, OVOL1, OXCT1, OXLD1, OXTR, P2RY2, P3H1, P3H4, P4HB, PA2G4, PAAF1, PABPC1, PABPC4L, PACS1, PACSIN1, PACSIN2, PAG1, PAICS, PAIP2B, PAK3, PAK4, PALS2, PAN3, PAQR6, PARD3B, PARP10, PARP9, PARVB, PATJ, PATZ1, PAXX, PBDC1, PBRM1, PBX1, PBX2, PC, PCCB, PCDH10, PCDH12, PCDH17, PCDH18, PCDH7, PCDH9, PCDHA10, PCDHA2, PCDHA3, PCDHAC2, PCDHB13, PCDHB14, PCDHB15, PCDHB2, PCDHB4, PCDHGA10, PCDHGA4, PCDHGA7, PCDHGA9, PCDHGB1, PCDHGB3, PCED1B, PCGF5, PCID2, PCLO, PCNX2, PCYT1B, PDCD2L, PDCD4, PDCD5, PDE4B, PDE4D, PDE8B, PDGFB, PDHA1, PDHX, PDIA3, PDIA4, PDIA5, PDIA6, PDLIM7, PDP2, PDXP, PDZD7, PEA15, PEAK1, PEF1, PEG10, PELI2, PELI3, PELO, PER1, PER2, PER3, PERP, PEX26, PEX3, PEX5, PFDN2, PFKM, PGAP2, PGBD2, PGC, PGCKA1, PGM3, PGM5, PHACTR2, PHACTR3, PHACTR4, PHB1, PHF11, PHF14, PHF2, PHF21A, PHF7, PHF8, PHKA1, PHLDA2, PHLDA3, PI15, PIAS1, PIGK, PIGN, PIK3C2B, PIK3R3, PIM3, PIN1, PIP4P2, PIP5K1A, PITRM1, PITX1, PKP1, PLA2G12A, PLA2G4E, PLA2G5, PLAC1, PLBD1, PLCB4, PLCH2, PLCL1, PLCXD3, PLD2, PLD6, PLEC, PLEKHA6, PLEKHA7, PLEKHB2, PLEKHF1, PLEKHG2, PLEKHG3, PLEKHG4, PLEKHH2, PLEKHM1, PLEKHN1, PLEKHO1, PLK2, PLOD3, PLPP5, PLPPR1, PLSCR1, PLSCR4, PLXDC2, PLXNA3, PLXNB2, PM20D2, PMM1, PMPCA, PNPLA7, PNPO, PNPT1, PODXL2, POF1B, POGLUT3, POGZ, POLD2, POLD4, POLG, POLR2E, POLR2G, POLR3D, POLR3E, POLR3G, POLR3K, POLRMT, POMGNT2, POMP, POPDC3, POU3F2, POU6F2, PPA1, PPFIBP1, PPFIBP2, PPIB, PPL, PPM1H, PPM1K, PPM1L, PPM1N, PPP1CB, PPP1R12C, PPP1R13B, PPP1R14B, PPP1R15A, PPP1R15B, PPP1R18, PPP2CB, PPP2R2C, PPP2R5D, PPP4R3A, PPP4R4, PPTC7, PRADC1, PRDX6, PREB, PRELID1, PRELID2, PRELID3B, PREP, PREX2, PRKAB2, PRKAR2A, PRKCD, PRKD1, PRKG1, PRKG2, PRKX, PRMT1, PROB1, PROM2, PRPS1, PRR15L, PRRC1, PRRG1, PRRX2, PRSS23, PRSS8, PRTFDC1, PSD3, PSMA1, PSMA5, PSMA7, PSMB2, PSMB6, PSMC4, PSMD1, PSMD11, PSMD13, PSMD3, PSMD8, PSMG1, PTAFR, PTCH1, PTCH2, PTGER4, PTGES2, PTGES3, PTN, PTPN12, PTPN13, PTPN14, PTPN21, PTPRD, PTPRJ, PUM3, PYCR1, PYGB, PYGL, QPCTL, QRICH2, QSOX1, QSOX2, RAB11FIP1, RAB12, RAB27B, RAB28, RAB34, RAB36, RAB3A, RAB3B, RAB3IP, RAB4A, RABAC1, RADIL, RAET1L, RAG1, RALYL, RANBP10, RAPGEF3, RAPGEF5, RARB, RARG, RASD1, RASGEF1A, RASGEF1B, RASIP1, RASL10A, RASSF8, RBBP8NL, RBM11, RBM20, RBM22, RBM3, RBM47, RBM6, RBPMS, RCAN2, RCAN3, RCBTB2, RCN2, RCN3, RD3, RDH11, RDH5, REEP6, RERE, RESF1, RFC3, RFK, RFLNB, RFNG, RFT1, RGCC, RGL2, RGMA, RGMB, RGS2, RGS7BP, RHBDF2, RHOB, RHOU, RHOV, RIBC2, RIGI, RIMS1, RIMS2, RIN1, RIN2, RMDN2, RMND5A, RND3, RNF103, RNF138, RNF14, RNF150, RNF19A, RNF43, ROBO1, ROBO2, ROR1, RORB, RPAP1, RPF2, RPIA, RPL26L1, RPL36AL, RPL39L, RPN1, RPN2, RPS6KA2, RPS6KA5, RPUSD3, RRAGB, RRBP1, RRM2B, RSAD2, RTL10, RTL5, RTN1, RTN4RL2, RUMY1, RUMY4, RUSC1, RUVBL1, RUVBL2, RWDD4, RXRA, S100A1, S100A10, S100A13, S100P, S1PR5, SAAL1, SACK1E, SAFB, SAFB2, SAMD11, SAMD4B, SAMD5, SAMD9, SAMM50, SAR1B, SAT1, SAXO3, SC5D, SCAP, SCARA3, SCARB1, SCGB1D2, SCIN, SCML1, SCN2A, SCUBE2, SCYL3, SDC1, SDC4, SDF2L1, SDHAF3, SDR16C5, SEC11C, SEC13, SEC22C, SEC24C, SEC24D, SEC61A1, SEC61B, SEC61G, SEC63, SELENBP1, SELENOF, SELENOI, SELENOK, SELENOS, SELENOT, SEMA3B, SEMA3C, SEMA3E, SEMA3F, SEMA4A, SEMA5A, SEPTIN9, SERINC2, SERINC5, SERP1, SERPINB5, SERPINF2, SERTAD1, SESTD1, SETD1B, SETD3, SETD7, SETMAR, SF3B5, SFMBT1, SFN, SFXN2, SFXN4, SGMS2, SGPL1, SGPP1, SGPP2, SGSH, SGSM2, SGTB, SH2B3, SH2D3A, SH2D4A, SH2D5, SH3BP2, SH3PXD2A, SHANK2, SHC2, SHOC2, SHROOM3, SIGLEC10, SIGMAR1, SIL1, SIMC1, SIX5, SKIC8, SLAIN1, SLC11A1, SLC12A2, SLC15A2, SLC16A3, SLC16A9, SLC19A2, SLC1A2, SLC1A3, SLC20A2, SLC22A31, SLC23A1, SLC25A1, SLC25A11, SLC25A15, SLC25A17, SLC25A20, SLC25A21, SLC25A23, SLC25A30, SLC25A33, SLC25A39, SLC25A4, SLC26A3, SLC27A1, SLC27A5, SLC29A1, SLC29A2, SLC2A14, SLC31A1, SLC33A1, SLC33A2, SLC34A3, SLC35B1, SLC35D4, SLC35E2B, SLC35F1, SLC36A1, SLC37A1, SLC38A4, SLC39A7, SLC39A8, SLC43A1, SLC44A2, SLC47A2, SLC4A7, SLC50A1, SLC52A3, SLC5A12, SLC67A1, SLC6A15, SLC6A20, SLC6A3, SLC7A5, SLC8B1, SLC9A1, SLC9A8, SLC9D1, SLCO1A2, SLCO4A1, SLCO5A1, SLF1, SLFN5, SLIRP, SLIT3, SLITRK6, SLTM, SMAD1, SMAD3, SMAD7, SMG6, SMG9, SMIM10L2B, SMIM11, SMIM24, SMIM29, SMIM5, SMPDL3A, SMPDL3B, SNAPC1, SNAPC3, SNCAIP, SNCG, SND1, SNRNP25, SNRPA1, SNRPD2, SNRPG, SNTB2, SNX25, SNX30, SOCS2, SOD1, SORBS2, SORD, SORL1, SOSTDC1, SOX12, SOX13, SOX2, SOX4, SOX7, SOX9, SP100, SP110, SP140L, SP3, SPART, SPATA13, SPATA18, SPATA2, SPATA20, SPATA33, SPATC1L, SPATS2L, SPCS1, SPCS3, SPDEF, SPESP1, SPG21, SPINK2, SPINT1, SPOCK2, SPRED2, SPRY3, SPRYD7, SPSB1, SPTAN1, SPTB, SPTBN5, SPTSSA, SPTSSB, SPX, SQLE, SRD5A1, SRGAP1, SRGAP3, SRI, SRM, SRP68, SRP72, SRPK1, SRPK2, SRPK3, SRPRA, SRPRB, SRRD, SSBP2, SSBP3, SSC4D, SSH3, SSR1, SSR3, SSR4, SSTR5, SSUH2, ST13, ST3GAL1, ST3GAL4, ST3GAL6, ST6GALNAC1, ST6GALNAC2, ST6GALNAC4, STAB2, STAC, STAT6, STC2, STEAP1, STEAP2, STEAP3, STEAP4, STIM1, STIM2, STIP1, STK10, STK17A, STK17B, STK26, STK32C, STK38L, STMND1, STRADB, STRAP, STT3A, STT3B, STX3, STXBP5L, STYX, STYXL1, SUB1, SUN2, SURF1, SURF4, SUSD1, SVIL, SWI5, SWT1, SYBU, SYNE1, SYNE2, SYNE4, SYNGR3, SYNJ1, SYNM, SYNPO, SYT12, SYT15, SYTL1, SYTL2, SYTL5, TAB3, TACC1, TACC2, TADA3, TAF11, TAF1A, TAF8, TAFA4, TAP1, TAPBP, TAPBPL, TAS2R20, TAS2R4, TAS2R5, TAX1BP1, TBC1D31, TBC1D4, TBCA, TBCEL, TBX3, TCF24, TCF4, TCP1, TEAD1, TEAD2, TEF, TENM3, TEP1, TERT, TESC, TET2, TET3, TEX2, TEX30, TFAP2A, TFB1M, TFEB, TGFA, TGFB1I1, TGFB3, TGFBI, TGFBR2, TGM2, THOC3, THSD7A, TIA1, TIGD3, TIMM10, TIMM21, TIMM8B, TINCR, TIPARP, TJP1, TKT, TKTL1, TLCD4, TLDC2, TLE1, TLE2, TLE3, TLE5, TM2D2, TM2D3, TM4SF1, TMC1, TMC5, TMC6, TMC7, TMCC3, TMED10, TMED2, TMED3, TMED4, TMED5, TMED9, TMEFF2, TMEM100, TMEM120A, TMEM120B, TMEM121B, TMEM126B, TMEM131L, TMEM132A, TMEM141, TMEM147, TMEM14A, TMEM150C, TMEM151A, TMEM160, TMEM161A, TMEM183A, TMEM184A, TMEM203, TMEM208, TMEM210, TMEM214, TMEM37, TMEM38B, TMEM41B, TMEM44, TMEM52, TMEM63C, TMEM64, TMEM68, TMEM79, TMEM87B, TMEM94, TMEM98, TMSB10, TMSB4X, TMTC1, TMX2, TNFAIP2, TNFAIP3, TNFAIP8, TNFRSF10B, TNFRSF12A, TNFRSF14, TNFRSF19, TNFRSF25, TNFSF15, TNK1, TNK2, TNNC1, TNNT1, TNRC18, TNRC6C, TNS1, TNS2, TNS4, TOB1, TOB2, TOMM20, TOMM34, TOR1B, TOX, TPBG, TPD52, TPM1, TPRG1, TPST1, TPST2, TRAF7, TRAP1, TRAPPC4, TRERF1, TRIM24, TRIM3, TRIM36, TRIM66, TRIM68, TRIP13, TRIP6, TRMT112, TRPM4, TRPS1, TRPV6, TSC2, TSC22D1, TSC22D3, TSEN15, TSLIG1, TSPAN1, TSPAN10, TSPAN13, TSPAN15, TSPAN33, TSPAN8, TSPOAP1, TSPYL2, TTC3, TTC6, TTC7B, TTF2, TTLL12, TTN, TTYH3, TUBA3D, TUBA3E, TUBA4A, TUBB2A, TUBB4A, TUFM, TULP4, TUSC2, TUSC3, TUT1, TUT7, TXNDC16, TYRP1, UAP1, UBA7, UBAC2, UBE2G1, UBE2J1, UBE2M, UBE2N, UBE2V2, UBQLN4, UBTF, UCHL5, UCK2, UCP3, UGDH, UGT2B11, UGT2B15, UGT2B28, UGT8, UNC13D, UNC5A, UNC5C, UNC93B1, UQCC2, UQCC6, UQCR10, UQCR11, UQCRQ, URI1, USP14, USP39, USP4, USP46, USP5, USP54, UTRN, UTS2B, VASP, VAV2, VAV3, VCAN, VCF1, VCP, VDAC1, VDAC2, VDAC3, VEGFC, VGLL4, VIL1, VIPR1, VKORC1, VKORC1L1, VMA21, VPS13B, VPS13D, VPS26B, VPS37B, VRK1, VRK3, VWA7, VXN, WARS1, WDR41, WDR47, WDR6, WDR72, WDR89, WFIKKN1, WIPI1, WLS, WNT9A, WWC1, WWP1, XK, XKRX, XPO5, XPO6, XPOT, XPR1, XRCC3, YAP1, YIF1A, YIF1B, YIPF3, YRDC, ZBBX, ZBED1, ZBED3, ZBED5, ZBTB12, ZBTB14, ZBTB16, ZBTB18, ZBTB40, ZBTB42, ZC3H4, ZC3H7B, ZCCHC12, ZDHHC1, ZDHHC14, ZDHHC9, ZFAND1, ZFAND5, ZFHX3, ZFHX4, ZFP36L1, ZFP36L2, ZFTA, ZFX, ZFYVE21, ZG16B, ZIC1, ZIC5, ZMAT1, ZMIZ1, ZMYM4, ZMYND11, ZMYND15, ZNF189, ZNF195, ZNF219, ZNF236, ZNF251, ZNF268, ZNF281, ZNF335, ZNF358, ZNF384, ZNF425, ZNF436, ZNF444, ZNF462, ZNF467, ZNF493, ZNF518B, ZNF532, ZNF589, ZNF596, ZNF608, ZNF624, ZNF652, ZNF662, ZNF703, ZNF704, ZNF706, ZNF713, ZNF804A, ZNG1A, ZNRD2, ZSCAN30, ZSCAN31, ZSCAN9
